Paper: PMC11330454
Gene lists read by software from the paper's tables and supplementary files (Rummagene). Names were converted to human gene symbols, whatever the organism studied; row order is not kept.

Column: 41598_2024_69951_MOESM5_ESM.docx-0-AROMATIC_COMPOUND_METABOLIC_PROCESS
Genes (27): ALDH1L1 ALDH5A1 ALDH6A1 ASMTL CDA DCT FAH FTCD GMPS GSTZ1 HGD HPD HPRT1 IDO1 MAT2B MOCOS MOCS2 MTHFD2 PAICS PRPS1 PTS QDPR SNCAIP SPR SULT1B1 TGFB2 TYR
